Paper: PMC11701216
Source: Rummagene, which extracts columns of genes from supplementary tables. Genes are given as human symbols even where the study used another organism, and not in the table's order.

Column: DataSheet1.pdf-0-Gene
Genes (7): JAK2 PRL SOCS1 SOCS2 SOCS3 STAT5A STAT5B
